Paper: PMC8709578 (part 4 of 7)
Source: Rummagene, which extracts columns of genes from supplementary tables. Genes are given as human symbols even where the study used another organism, and not in the table's order.

Column: elife-69843-supp2.xlsx-HSF1_KO_2_E2_30min-Nearest_Ensembl
Genes (2425): A2M A4GALT AACS ABAT ABCA12 ABCA13 ABCB4 ABCC1 ABCC6 ABCD2 ABCD4 ABCF2 ABCG1 ABCG2 ABHD16B ABHD17C ABHD2 ABLIM2 ABR ABTB2 ABTB3 ACIN1 ACKR2 ACKR3 ACMSD ACOT1 ACOT12 ACOT2 ACSF3 ACTN1 ACTR3B ADAM12 ADAM8 ADAMTS17 ADAMTS18 ADAMTS2 ADAMTS7 ADAMTSL3 ADAMTSL5 ADARB1 ADARB2 ADAT2 ADCY1 ADCY2 ADCY5 ADCY9 ADCYAP1 ADGRA1 ADGRB1 ADGRD1 ADGRE3 ADGRF3 ADGRG6 ADGRL4 ADPGK ADRA2C ADRB1 AGAP1 AGAP4 AGPAT2 AGR3 AGT AGTR2 AHCY AHCYL1 AHDC1 AHRR AIPL1 AK3 AKAP1 AKAP9 AKNA AKR1C3 AKT1 ALDH16A1 ALDH3A2 ALDH4A1 ALDH8A1 ALK ALKAL2 ALLC ALOX5AP ALPL ALPP ALX4 AMBP AMFR AMN AMN1 AMZ1 ANKFN1 ANKFY1 ANKH ANKMY1 ANKRD17 ANKRD2 ANKRD24 ANKRD29 ANKRD30BL ANKRD46 ANKRD55 ANKS1A ANO1 ANO2 ANO4 ANXA3 ANXA9 AOPEP AP1B1 AP1S2 AP3D1 AP4E1 APBB2 APMAP APOC3 AQP7 AQP8 ARC ARF1 ARFGEF1 ARFGEF2 ARHGAP17 ARHGAP22 ARHGAP24 ARHGAP27 ARHGAP35 ARHGAP40 ARHGEF1 ARHGEF10L ARHGEF16 ARHGEF18 ARHGEF26 ARHGEF28 ARHGEF35 ARHGEF39 ARID4B ARID5B ARL14EP ARL3 ARL4C ARL6IP1 ARMC2 ARMC8 ARMCX4 ARMCX6 ARNT2 ARPC1B ARRDC2 ARRDC3 ARSG ART1 ARVCF ASAH2 ASAP1 ASAP2 ASB13 ASB2 ASB6 ASB7 ASCC3 ASMTL ASNS ASPRV1 ASS1 ASTN2 ATG13 ATG14 ATG16L1 ATOSB ATP11B ATP1A1 ATP2A2 ATP2B2 ATP2B4 ATP2C2 ATP5MC1 ATP5ME ATP6AP2 ATP6V1C2 ATP8B1 ATP8B4 ATP9A ATP9B ATRNL1 ATXN1 ATXN7L1 AURKA AURKAIP1 AXIN1 AXIN2 AXL AZIN1 B3GALNT1 B3GALT5 B3GALT6 B3GNT3 B3GNT5 BACE1 BAG3 BARHL1 BATF BCL11B BCL3 BCO1 BCR BDH1 BDKRB2 BEGAIN BHLHE23 BHLHE41 BICD1 BICD2 BICRA BLVRA BLVRB BMERB1 BMP3 BMPER BOD1L2 BPI BPIFB4 BPIFB6 BPIFC BRF1 BRI3 BRINP1 BRPF1 BSN BSX BTBD9 BTD BTRC BUB3 BZW1 C11orf24 C11orf98 C12orf75 C14orf180 C17orf67 C19orf33 C19orf67 C1GALT1C1 C1QL1 C1QTNF1 C1QTNF6 C1orf116 C1orf162 C1orf21 C1orf226 C21orf58 C4orf36 C5AR2 C6orf132 C7orf25 C7orf33 C8orf33 C8orf88 C9orf50 C9orf57 CABLES1 CABLES2 CACNA1A CACNA1D CACNA1I CACNG4 CACNG5 CALCR CALML5 CALR3 CAMK1G CAMSAP1 CAMSAP2 CAMSAP3 CAMTA1 CAP2 CAPN12 CAPN13 CAPN8 CAPZB CARM1 CARTPT CASP7 CASQ2 CASTOR1 CASZ1 CAV2 CBFA2T3 CBS CCDC125 CCDC182 CCDC185 CCDC188 CCDC196 CCDC3 CCDC59 CCDC6 CCDC70 CCDC71L CCDC74A CCDC81 CCDC83 CCDC88C CCDC90B CCDC92 CCN2 CCN5 CCND1 CCND3 CCNE1 CCNG1 CCNJL CCR7 CCSER2 CCT8L2 CD160 CD22 CD248 CD276 CD300LF CD37 CD47 CD5 CD55 CD74 CD99 CDC25C CDC34 CDC42BPB CDC42EP2 CDC42EP3 CDC50B CDCA4 CDCA7L CDH1 CDH12 CDH13 CDH17 CDH18 CDH26 CDH4 CDH5 CDH9 CDHR3 CDIPT CDK1 CDK18 CDK5RAP1 CDK5RAP3 CDKL4 CDYL2 CEACAM16 CEBPG CELF5 CELSR1 CELSR2 CEMIP2 CENPF CENPP CEP112 CEP135 CEP170B CEP19 CEP44 CEP89 CERS2 CERS3 CERS6 CFAP100 CFAP20DC CFAP418 CFAP46 CHAT CHCHD5 CHD5 CHD6 CHD9 CHGA CHGB CHPT1 CHRAC1 CHRD CHRNA4 CHRNA9 CHST11 CHST2 CHST8 CHSY1 CIB3 CIITA CILP2 CIMIP1 CISH CITED4 CKMT2 CLASP2 CLCN4 CLDN1 CLDN23 CLDN4 CLEC3A CLIC1 CLIC5 CLMB CLMN CLNK CLTC CLVS2 CLXN CMKLR1 CMTM6 CNBD1 CNGA3 CNNM4 CNOT2 CNOT3 CNTN6 CNTNAP5 CNTROB COG6 COG7 COL11A1 COL15A1 COL18A1 COL21A1 COL22A1 COL23A1 COL26A1 COL27A1 COL28A1 COL2A1 COL4A4 COL5A1 COL5A3 COL6A2 COMP COMTD1 COQ8A CORO1A CORO2A COTL1 COX16 COX4I1 COX6C COX7A2L CPA6 CPEB1 CPM CPNE4 CPNE9 CPOX CPQ CPT1A CPT1C CPZ CRB1 CRB2 CREB3L2 CREBL2 CRKL CRLF2 CROCC CRX CSAD CSDC2 CSF1R CSGALNACT2 CSPG4 CST1 CST4 CST5 CST6 CST7 CSTPP1 CT83 CTAG2 CTBP1 CTCFL CTDP1 CTDSP2 CTNND2 CTSD CTSF CUEDC1 CUL4A CUX1 CWH43 CXCL12 CXCR4 CXXC5 CYFIP1 CYP11B2 CYP1B1 CYP2E1 CYP7A1 CYRIA DAAM1 DACH1 DAD1 DAGLA DAOA DAPK1 DAPL1 DCAF7 DCAKD DCDC1 DCLK1 DCN DCSTAMP DCXR DDAH1 DDX10 DDX18 DDX19A DDX47 DDX5 DDX55 DDX56 DECR1 DEF8 DEFA5 DEFB116 DENND3 DET1 DGKG DGKZ DHCR7 DHRS2 DHRS3 DHRS4 DHX40 DICER1 DIO3 DIP2C DKK2 DLC1 DLEC1 DLG1 DLG2 DLG5 DLGAP1 DMPK DMRT2 DNAH11 DNAH17 DNAJB6 DNAJB8 DNAJC1 DNAJC5B DNAL1 DNASE1L1 DNMBP DNPEP DOCK1 DOCK2 DOK7 DOP1A DOP1B DOT1L DPEP1 DPH7 DPM2 DPP10 DPP4 DPP6 DPP9 DPY19L1 DPYSL2 DRC7 DRD1 DRD4 DRD5 DRG2 DROSHA DSCAM DSCAML1 DSN1 DSP DST DTNB DTNBP1 DUSP11 DUSP16 DUSP5 DUSP8 DYNC2I1 DYNC2I2 DYNC2LI1 DYNLRB2 DYNLT3 DYRK1A DYSF E2F4 E2F6 E2F7 E2F8 EAPP EARS2 EBAG9 EBF2 ECE1 EDEM3 EDN1 EDN2 EDN3 EEF1A2 EEF2K EEF2KMT EEIG1 EFCC1 EFNA5 EFR3A EFR3B EGFL6 EGFL7 EGR3 EHBP1 EHD1 EHD2 EHMT1 EIF2AK4 EIF4A2 EIF4B EIF5AL1 EIPR1 ELAPOR1 ELF1 ELF3 ELFN1 ELK4 ELL ELN ELP3 EMC6 EMILIN3 EML1 EMX1 ENDOV ENPP2 ENTPD2 ENTPD3 ENTPD5 ENTREP1 EPB41L1 EPB41L4B EPC2 EPHA2 EPHA4 EPHA7 EPO EPPK1 EPS15 EPS15L1 EPX ERICH1 ERICH3 ERLN ESR1 ESRP1 ESRP2 ESYT2 ETFBKMT EVC EVC2 EVL EXOC3L4 EXOC6B EXOSC8 EYA2 F8 FADD FAM110B FAM110C FAM120C FAM135B FAM167A FAM170A FAM171A1 FAM174A FAM174B FAM178B FAM180A FAM181A FAM185A FAM209B FAM20B FAM222A FAM241B FAM25A FAM3C FAM53A FAM9C FASLG FASN FAT4 FBLN2 FBP1 FBRSL1 FBXL14 FBXO11 FBXO21 FBXO7 FBXO8 FBXW10B FBXW11 FBXW2 FCGR2A FCGR2B FFAR4 FGD2 FGD3 FGD5 FGF12 FGF18 FGF19 FGF9 FGFR2 FGFRL1 FHAD1 FHDC1 FHL1 FHL2 FIBCD1 FILIP1L FKBP4 FLNA FLNB FLRT1 FLT4 FMN1 FMN2 FNDC3B FNIP2 FOS FOSL2 FOXA1 FOXC1 FOXD4L5 FOXI2 FOXK1 FOXL1 FOXN1 FOXN3 FOXP1 FREM1 FRMD1 FRMD4B FRMPD2 FRS2 FSCB FSCN2 FSIP1 FSIP2 FST FSTL3 FTCD FUT4 FXYD2 FXYD3 FXYD4 FZD10 FZD6 FZD7 GAB2 GABBR1 GABBR2 GABRP GADD45B GALM GALNT4 GALNT7 GALNT9 GALP GAPVD1 GARNL3 GARS1 GAS6 GASK1B GATA3 GATA4 GATA5 GATA6 GBE1 GCK GCLC GCSH GDF15 GET4 GFRA4 GGCT GGTLC1 GH1 GHRHR GIGYF2 GIMAP8 GINS3 GIP GJA1 GLB1L2 GLCCI1 GLDN GLI2 GLRX3 GLS GMEB2 GNA12 GNA14 GNAQ GNAS GNRH1 GOLGA6A GOLM1 GOLPH3 GOSR2 GPAT2 GPATCH2 GPBAR1 GPC6 GPD1L GPD2 GPER1 GPHB5 GPIHBP1 GPM6A GPR17 GPR39 GPR68 GPRIN1 GPSM1 GRAMD1A GRAMD4 GRB10 GRB14 GREB1 GREB1L GRHL2 GRID1 GRIK3 GRIN2A GRIP1 GRM1 GSC GSE1 GSG1 GSG1L GTF2A1 GTF2IRD1 GTF3C5 GUSB H3-3B H3-5 H4C1 H4C2 H4C5 H4C8 HAAO HAO1 HAPLN2 HAS2 HASPIN HAUS1 HBP1 HCK HDAC11 HDC HECTD4 HEG1 HELZ HEPHL1 HERC6 HES1 HES4 HGD HHLA1 HIF1A HIPK2 HIVEP3 HK2 HLA-F HMCN2 HMGCS1 HMMR HMX3 HNF1A HOMER2 HOMER3 HORMAD2 HPCAL1 HPN HS3ST2 HS3ST4 HS3ST5 HS6ST1 HSD11B1L HSD17B3 HSD17B8 HSD3B2 HSDL2 HSH2D HSP90AA1 HSP90AB1 HSPA8 HSPB1 HSPB8 HTR1E HTR7 HTRA3 HTRA4 HUWE1 HYDIN IBTK ICA1 ICOS ICOSLG ID1 IER2 IER3 IER5L IGFBP4 IGFBP6 IGFN1 IGLL1 IGSF3 IKBKG IL12A IL12RB1 IL15RA IL16 IL17REL IL21R IL24 IL34 IMPDH1 INF2 INHBB INMT INPP4B INPP5A INSIG1 INSM1 INSR INTS2 IP6K3 IPCEF1 IPO5 IPPK IQANK1 IQSEC1 IQSEC3 IRF2BP1 IRF2BPL IRX1 IRX2 ISOC1 ISYNA1 ITGA6 ITGAX ITGB2 ITGB4 ITGB5 ITGB6 ITGB7 ITIH2 ITIH6 ITPR1 ITPR3 JAK1 JARID2 JMY JOSD2 JPH1 JPH2 JPH3 JUNB JUND JUP KANK1 KARS1 KAT14 KAT6B KATNB1 KATNIP KAZN KCMF1 KCNA2 KCNA3 KCNC2 KCNC3 KCNF1 KCNG1 KCNJ11 KCNJ12 KCNJ15 KCNJ16 KCNJ18 KCNK13 KCNK16 KCNK5 KCNK9 KCNQ2 KCNT1 KCNV1 KCP KCTD11 KCTD15 KCTD18 KCTD2 KCTD21 KCTD3 KCTD6 KDM2A KDM2B KDM3B KDM4B KDM8 KEAP1 KHDRBS3 KIAA0040 KIAA0232 KIAA1671 KIAA2013 KICS2 KIF12 KIF13B KIF14 KIF21A KIF26A KIF26B KIF4B KIF5B KIT KLF10 KLF13 KLF2 KLF3 KLF4 KLF6 KLF9 KLHDC4 KLHL14 KLHL22 KLHL25 KLHL29 KLHL38 KLHL4 KLK1 KLK10 KLK12 KLK13 KLK5 KLK6 KNDC1 KPRP KREMEN1 KRT1 KRT13 KRT18 KRT19 KRT37 KRT8 KRT80 KRT83 KRT85 KRTAP1-5 KRTAP5-10 KRTAP5-11 KRTAP5-6 KRTDAP KSR2 KYNU LAMA3 LAMA5 LAMB1 LAMB4 LAMC1 LAPTM4A LAPTM4B LARGE1 LARP1 LARP4B LATS1 LCN12 LDAH LDHD LDLRAD1 LDLRAD4 LDLRAP1 LEMD3 LEP LFNG LGALS2 LGALS3 LGALS9 LGMN LGR5 LGR6 LHCGR LHPP LHX3 LILRA4 LIMK1 LIMS1 LIMS3 LINGO1 LITAF LLGL2 LMAN1L LMBR1 LMNTD1 LMOD2 LMX1B LONRF2 LORICRIN LOXHD1 LOXL1 LOXL4 LPO LPP LRATD2 LRFN2 LRP1B LRP5 LRP8 LRRC18 LRRC27 LRRC37A3 LRRC46 LRRC56 LRRC58 LRRC74A LRRFIP1 LRRFIP2 LRRK1 LRSAM1 LRTM2 LSM14A LSM14B LTBP1 LTBP2 LTBP3 LY6D LY6H LYNX1 LYPD1 LYPD6 LYPD6B LYRM1 LYZL1 LYZL2 MAB21L2 MACC1 MACO1 MACROD2 MACROH2A1 MACROH2A2 MAD1L1 MAEA MAF MAGEF1 MAK MAL MALL MALRD1 MAN2B2 MANEA MANEAL MAP2 MAP2K3 MAP3K1 MAP3K14 MAP3K7 MAP4K3 MAP6D1 MAPK13 MAPKAP1 MAPRE1 MARCHF10 MARCKSL1 MARK2 MARVELD3 MASP2 MAST4 MATCAP2 MATN2 MATN4 MAX MBNL2 MBNL3 MBTPS1 MC1R MC5R MCCC2 MCF2L MCF2L2 MCFD2 MCHR1 MCHR2 MCM5 MCRIP2 MDM4 ME3 MEAK7 MECOM MED27 MED9 MEF2A MEIS3 MEP1A MEP1B MEPCE MERTK MESP2 METRNL METTL22 METTL27 MEX3B MEX3D MGAT1 MGAT5B MGLL MGP MGST2 MICAL3 MICALL1 MICALL2 MICB MICOS10 MIDEAS MIDN MINAR1 MINDY1 MINDY4 MINK1 MISP MKLN1 MKS1 MLC1 MLN MLPH MLXIP MLXIPL MMP17 MMP8 MMP9 MN1 MOCS2 MORC3 MPHOSPH6 MPI MPO MPP7 MPPED1 MPPED2 MRC2 MREG MRFAP1 MRFAP1L1 MRGPRF MROH1 MROH5 MRPL14 MRPL28 MRPS10 MRPS11 MRPS18A MRPS33 MRTFB MSI1 MSI2 MSLN MSMB MSX2 MTDH MTERF1 MTIF3 MTPN MTUS1 MUC1 MUC12 MUC20 MUC3A MUC4 MUC5B MUC6 MUC7 MVB12B MVK MXD3 MXD4 MYB MYBBP1A MYBPC1 MYBPC2 MYBPC3 MYC MYEOV MYH14 MYL10 MYLIP MYLK MYO15B MYO18B MYO3B MYO7A MYO7B MYOF MYOG MYT1 MYT1L N4BP3 NAA20 NAB2 NADK NAIF1 NAIP NANS NAT9 NATD1 NAV1 NAV2 NBEA NBPF1 NBPF11 NBPF15 NBPF3 NBPF4 NBPF6 NCALD NCK2 NCKAP5 NCOA1 NCOA4 NCOR2 NCR1 NCS1 NDRG1 NDUFB9 NDUFS8 NECAB1 NECAB2 NECTIN1 NEDD9 NEFH NEK6 NEK7 NELL2 NENF NEO1 NFASC NFATC2 NFIB NFIC NFKBIA NGEF NHLH2 NHLRC3 NHSL1 NIBAN2 NID1 NINJ1 NINJ2 NINL NIPSNAP2 NKG7 NLRC3 NLRP1 NMD3 NMNAT1 NMRK2 NNAT NOC4L NOCT NOG NOL11 NOS1 NOSIP NOTCH1 NOTCH2 NOX3 NOXRED1 NPEPPS NPHS1 NPIPA3 NPIPA7 NPL NPTX1 NPTX2 NQO1 NR2C1 NR2C2AP NR2F2 NR5A2 NR6A1 NRCAM NRG3 NRIP1 NRP1 NRSN1 NRXN1 NRXN3 NSG2 NSMCE2 NSMCE3 NSMF NT5C2 NTF3 NTMT1 NTN1 NTN5 NTRK2 NTRK3 NTSR1 NUB1 NUBP1 NUCB1 NUCKS1 NUDCD1 NUDT19 NUDT7 NUP62 NWD1 NXNL2 NYAP2 OAZ2 OCIAD1 ODF1 OGDHL OLFM1 OLFML3 OPA3 OPCML OPHN1 OPN1LW OPTC OR10H4 OR11H12 OR13H1 OR2K2 OR4E2 OR6B3 ORM1 OSGIN1 OSTF1 OSTM1 OTOF OTOP1 OTOS OTUB1 OTUD3 OVOL2 OXR1 OXT P2RX2 P2RX4 P2RX7 PABPC1 PABPC4L PACS1 PACS2 PACSIN1 PADI3 PAEP PAFAH1B1 PAK2 PAK4 PAM16 PANX2 PAPSS2 PARD3 PARD3B PARD6G PARP10 PARP16 PARVG PAX4 PBX3 PBX4 PCBD1 PCDHGC5 PCGF3 PCGF5 PCMTD2 PCNX1 PCP4 PCSK6 PCTP PDCD2 PDCD6IP PDE10A PDE11A PDE4D PDE4DIP PDE6B PDE8A PDE9A PDF PDGFA PDIA2 PDIA6 PDK4 PDLIM2 PDP1 PDPR PDSS2 PDXDC1 PDZK1 PEDS1 PEMT PEPD PERM1 PERP PFKFB3 PFKL PFN1 PGBD5 PGCKA1 PGLYRP2 PGM2L1 PGPEP1L PGR PGS1 PHACTR1 PHACTR3 PHF13 PHF14 PHYKPL PIAS4 PICALM PIEZO1 PIEZO2 PIGG PIGU PIM1 PIP PIP4K2A PIP5KL1 PIRT PITPNC1 PITPNM1 PITRM1 PIWIL1 PKD1L2 PKD2L2 PKDCC PKHD1 PKIA PKIB PKM PKP2 PKP3 PLA2G10 PLA2G6 PLAAT3 PLAC8 PLAC8L1 PLAGL1 PLBD2 PLCB4 PLCG2 PLCL1 PLCL2 PLCXD3 PLD2 PLEC PLEKHA6 PLEKHA7 PLEKHG4B PLEKHG6 PLEKHG7 PLEKHH1 PLEKHM2 PLIN5 PLK2 PLOD2 PLPP1 PLXDC2 PLXNA4 PMAIP1 PMEPA1 PNMA2 PNOC PNPLA4 PNPLA7 PODXL2 POFUT2 POFUT3 POLI POLR2J POLR2K POLRMT POMGNT2 POMT1 POT1 POTEE POU1F1 POU5F1 PPARG PPCDC PPFIA1 PPIF PPP1R12B PPP1R1C PPP1R37 PPP2R2A PPP2R2C PPP2R5C PPP2R5E PPP5C PRCP PRDM1 PRDM9 PRDX1 PRDX4 PREB PREP PREX1 PRG4 PRIM2 PRKAG2 PRKAR2B PRKCB PRKCD PRKCE PRKCQ PRKX PRL PRLH PRLR PROSER2 PRPF3 PRR12 PRR15 PRR22 PRSS16 PRSS23 PRXL2A PSAP PSAT1 PSCA PSD2 PSG9 PSMA3 PSMA6 PSMC3 PSMD14 PSME2 PSRC1 PSTPIP1 PTDSS2 PTGFRN PTGIS PTGS1 PTH1R PTK2 PTMA PTP4A1 PTP4A3 PTPA PTPN1 PTPRG PTPRH PTPRK PTPRO PTPRR PTPRS PTPRU PTRH2 PUM2 PUS1 PXDC1 PXDN PXMP4 PXYLP1 PYCR3 PYGB QSOX1 QTGAL RAB10 RAB15 RAB30 RAB31 RAB35 RAB37 RAB44 RABGEF1 RAD23B RAD51B RALGDS RALGPS1 RAMP3 RAP1GAP RAP1GAP2 RAP2C RAPGEF4 RAPGEFL1 RARA RARS2 RASA3 RASA4B RASEF RASGEF1B RASGRP1 RASSF3 RAX2 RBFOX1 RBFOX3 RBM38 RBM43 RBM47 RBPJ RBSN RCBTB1 RCC1L RCN3 RCOR3 RDH10 REEP3 RELL1 REM2 RERG REV1 RFLNB RFPL4B RFT1 RFTN1 RFX2 RGS10 RGS11 RGS3 RGS6 RGS9 RHCG RHO RHOB RHOBTB3 RHOD RHOF RHPN1 RHPN2 RIIAD1 RIMBP2 RIMS2 RIN2 RIN3 RIOK3 RIOX2 RIPK4 RIPOR2 RIPOR3 RMI2 RMND5A RMND5B RNASE12 RNASE3 RND3 RNF130 RNF133 RNF144A RNF213 RNF217 RNF224 RNF32 RNF38 RNF4 RNFT2 RNLS ROCK2 RPEL1 RPH3AL RPL22L1 RPL26 RPL38 RPL39L RPRD1B RPS15A RPS21 RPS6 RPS6KA2 RPS6KA6 RPS6KL1 RPS9 RPTN RPTOR RRAS RRBP1 RREB1 RRP12 RSBN1 RSPH1 RSPO2 RSPO4 RTKN RTN1 RTN4RL1 RUFY1 RUNX1 RUNX1T1 RUNX2 RUSC2 S100A10 S100A6 S100A7 S100G SACS SALL3 SARDH SART1 SASH1 SASH3 SBK2 SBK3 SBNO2 SCAF11 SCAF4 SCAMP2 SCARB1 SCIN SCN4A SCNN1A SCNN1B SCOC SCUBE3 SDC1 SDC2 SDCBP2 SDHAF3 SDK1 SDK2 SDS SEC14L1 SEC14L2 SEC14L5 SEC23B SEC61A1 SECISBP2 SELENON SEMA3B SEMA3C SEMA4D SEMA6B SEPTIN4 SEPTIN5 SEPTIN9 SERGEF SERINC2 SERPINA1 SERPINA12 SERPINA3 SERPINA9 SERPINB1 SERPINF1 SERPINF2 SETBP1 SETD1A SETD9 SFMBT1 SFMBT2 SFSWAP SGK3 SH2B2 SH2D3C SH3KBP1 SH3RF2 SH3TC1 SH3YL1 SHANK2 SHC2 SHISA2 SHISAL1 SHROOM1 SHROOM2 SIAH2 SIDT2 SIGLEC12 SIGLEC15 SIK1 SIM1 SIN3A SIN3B SIPA1L3 SIRT4 SIRT5 SKA3 SKIL SLC11A2 SLC12A2 SLC12A3 SLC12A5 SLC12A7 SLC13A2 SLC13A5 SLC16A13 SLC16A3 SLC17A9 SLC19A1 SLC19A2 SLC19A3 SLC1A1 SLC1A2 SLC1A5 SLC22A12 SLC22A16 SLC24A3 SLC25A24 SLC25A36 SLC25A42 SLC25A45 SLC25A51 SLC26A1 SLC26A7 SLC28A1 SLC29A1 SLC29A3 SLC2A1 SLC2A10 SLC31A1 SLC34A2 SLC35C1 SLC35E2B SLC35F3 SLC35F6 SLC35H1 SLC37A3 SLC38A1 SLC38A8 SLC39A6 SLC40A1 SLC44A1 SLC45A1 SLC46A2 SLC46A3 SLC47A1 SLC4A3 SLC4A5 SLC5A5 SLC6A19 SLC6A9 SLC7A13 SLC7A14 SLC7A2 SLC7A5 SLC7A8 SLC7A9 SLC8A3 SLC9A2 SLCO3A1 SLCO4A1 SLF2 SLURP1 SMAD3 SMAD7 SMARCA4 SMCO3 SMIM18 SMIM8 SMOC1 SMOC2 SMS SMTNL2 SNAI1 SNAP29 SNN SNTB1 SNX11 SNX24 SNX29 SNX31 SNX4 SOBP SOCS1 SOWAHC SOX13 SOX3 SOX8 SOX9 SP3 SP4 SPAG16 SPANXN4 SPARCL1 SPATA13 SPATA2 SPATA3 SPATA33 SPATA7 SPATC1L SPATS2L SPECC1 SPEG SPI1 SPIDR SPIN1 SPINK4 SPINK6 SPINK7 SPNS3 SPOCD1 SPOCK1 SPOCK2 SPON1 SPOPL SPPL2B SPRED2 SPRY3 SPTBN2 SPTBN4 SREBF1 SRGAP1 SRL SRRM4 SRSF10 SRSF5 SSH1 SSH2 SSR3 SSTR4 ST18 ST3GAL4 STAB2 STAG1 STAP2 STARD13 STC2 STH STK10 STK24 STPG4 STRA8 STX2 STX8 STXBP3 SUCLA2 SUCO SULF1 SULF2 SULT1A3 SULT2B1 SUMF1 SUN2 SURF1 SURF4 SUSD1 SUSD4 SVIL SWI5 SYBU SYK SYN3 SYNDIG1 SYNE2 SYNE3 SYNJ2 SYNPR SYT1 SYT12 SYT2 SYT6 SYT8 SYTL2 SYTL3 SYTL4 TAC4 TACO1 TAF1B TAF3 TAF4 TAF8 TAFA2 TAFA5 TARS1 TAS2R13 TATDN1 TATDN2 TAX1BP1 TBC1D16 TBC1D2 TBC1D32 TBC1D9 TBCA TBKBP1 TBL2 TBX3 TBX5 TBX6 TBXA2R TBXT TCAF1 TCEA2 TCERG1L TCF20 TCF25 TCF7 TCF7L2 TCIRG1 TCP11 TDRD9 TEAD1 TECPR1 TECTA TELO2 TEP1 TERF2IP TERT TET2 TEX47 TEX9 TFAP2C TFAP2D TFDP1 TFF1 TGFA TGFBI TGIF2 TH THADA THEM5 THNSL2 THOC5 THOC7 TIAM1 TIMCC TIMM23 TINCR TJP1 TLE3 TLE4 TLK1 TLR5 TM6SF1 TMBIM6 TMC6 TMCC1 TMED10 TMEFF2 TMEM100 TMEM102 TMEM119 TMEM120A TMEM120B TMEM121 TMEM130 TMEM132B TMEM145 TMEM14B TMEM164 TMEM181 TMEM184A TMEM184C TMEM229B TMEM250 TMEM266 TMEM267 TMEM270 TMEM38B TMEM64 TMEM72 TMEM87B TMIGD3 TMPRSS2 TMPRSS4 TMSB10 TMSB4X TMTC2 TNFAIP2 TNFRSF10D TNFRSF13B TNFRSF19 TNFRSF6B TNFRSF8 TNFSF8 TNNT2 TNPO2 TNRC18 TNS1 TNS3 TOB1 TOB2 TOMM40 TOR2A TP53I3 TP53TG3 TPBG TPD52L1 TPD52L2 TPK1 TPO TPPP TPSD1 TPSG1 TPTE TRABD2B TRAF3IP2 TRAF4 TRAPPC12 TRAPPC9 TRARG1 TRH TRIB1 TRIM16 TRIM2 TRIM24 TRIM47 TRIO TRIP11 TRMT5 TRMU TRPC6 TRPC7 TRPM2 TRPM4 TRPM7 TRPS1 TRPV3 TRPV4 TSEN15 TSEN2 TSEN54 TSHZ2 TSHZ3 TSKU TSLIG3B TSN TSNARE1 TSPAN14 TSPAN15 TSPAN17 TSPAN2 TSPYL5 TTC21B TTC39A TTC6 TTC8 TTLL6 TTYH1 TUBA1A TUBA3C TUBA3D TUBA3E TUBB2A TUBB2B TUBB8 TUBGCP3 TUFT1 TVP23B TWIST2 TXN2 TYK2 UBASH3B UBC UBE2H UBE2I UBE2K UBE2NL UBE2T UBE2V1 UBE2Z UBE4B UCK1 UCKL1 UFL1 UGT2B15 UGT8 UHRF1 ULK1 UMODL1 UNC13B UNC5A UNC93B1 UNKL UPF1 UPK2 UPK3A UPK3B UQCC2 UQCR10 URI1 UROC1 USP2 USP25 USP3 USP31 USP35 USP38 USP40 UTS2 UVSSA UXS1 VAC14 VAMP3 VAPA VASH1 VASN VAV1 VAV2 VAV3 VCAN VCX VCX2 VCX3A VCX3B VDAC1 VEPH1 VIPR2 VLDLR VPS13C VPS26C VPS37A VRK1 VRK2 VSTM2B VSX2 VTCN1 VWA3A VWA5B1 VWC2L VWF VXN WDR35 WDR45B WDR5 WDR74 WFDC1 WFDC3 WFS1 WHRN WIPF1 WIZ WNK1 WNK2 WNT11 WNT16 WRAP73 WSCD1 WSCD2 WTAP WWC1 WWOX WWP1 XBP1 XIAP XPA XRCC2 XRCC3 XYLT1 XYLT2 YBEY YBX2 YPEL2 YPEL5 YTHDF1 YWHAQ YWHAZ ZAN ZAR1L ZBED1 ZBED4 ZBP1 ZBTB37 ZBTB4 ZBTB40 ZBTB43 ZBTB45 ZBTB5 ZBTB7A ZBTB7B ZC3H14 ZC3H18 ZC3H4 ZC3H6 ZC3H7A ZDHHC14 ZDHHC20 ZDHHC7 ZER1 ZFAND6 ZFAT ZFHX3 ZFP36L1 ZFP36L2 ZFP37 ZFP64 ZG16B ZHX2 ZIC3 ZIC4 ZKSCAN1 ZMIZ1 ZMYND11 ZNF185 ZNF207 ZNF212 ZNF285 ZNF296 ZNF346 ZNF385A ZNF423 ZNF436 ZNF469 ZNF488 ZNF507 ZNF536 ZNF580 ZNF587B ZNF595 ZNF596 ZNF609 ZNF618 ZNF629 ZNF703 ZNF707 ZNF710 ZNF716 ZNF750 ZNF79 ZNF804B ZNF831 ZNF92 ZNG1A ZNG1B ZNG1E ZNHIT6 ZNRF1 ZNRF4 ZSWIM4 ZSWIM6 ZWINT
